Paper: PMC8186905
Source: Rummagene, which extracts columns of genes from supplementary tables. Genes are given as human symbols even where the study used another organism, and not in the table's order.

Column: elife-63488-fig6-data4.xlsx-Sheet1-Figure_6-source_data_4_Predicted_upstream_regulators_driving_differential_gene_expression_between_1-month_wildtype_and_Crtap_knockout_patellar_tendons
Caption: in Crtap-/- compared to wildtype patellar tendons plotted according to -log10 adjusted p-value. See **Figure 6—source data 4**  Predicted upstream regulators driving differential gene expression between 1-month wildtype and Crtap knockout patellar tendons.Based on a list of differentially expressed genes, upstream regulators were predicted using Ingenuity Pathway Analysis. The results are sorted by adjusted p-value
Genes (1446): DRD1, ITPRID2, DYNLRB1, TRIM33, GALR2, SMAD7, LY6E, PPARG, IGF1R, CAMK4, IL10RA, TLR4, MLXIPL, GAPDH, ERCC1, WBP2, MST1, CXCL12, FAIM, LMNB1, IGFALS, FOXO4, EBF4, JADE1, TGFB3, HIC1, HIP1, NFKB1, PLIN5, IGFBP3, CPEB2, RAF1, FA2H, PPY, F3, FOXC2, ATF3, IFRD1, FFAR4, AMH, PTGER1, IDH1, TAS1R3, EPAS1, NR1D1, BATF2, RHOC, PCLAF, DTX1, GRIA3, PPP2R2D, SELE, AFP, GCNT1, ALAS1, CCND3, SAV1, MEN1, NFKBIA, PIAS3, SERPIND1, BSG, UCP3, DTX2, FH, SOX4, NEDD4, GPS2, NECAB3, C5, ZNF451, SMAD6, MSX2, POLR2A, TOLLIP, NCOA2, LMNA, LCTL, MAP3K3, KLB, CIDEB, PTPRR, POU4F3, WDR13, ACSS1, PTGES, CDC73, HSD17B13, RHOA, UBE2I, GHRH, CAV1, PRKAR2B, DGAT1, SRA1, ERBIN, SELP, ADRA1B, ANGPT2, S100A6, EPO, ACER3, ARHGAP31, SKI, CNGA2, KLRC1, PEA15, HPSE, PNRC2, ELP3, PARP2, MAP2, KIFAP3, CD36, ARCN1, GAS2L3, COL6A1, RAI1, VEGFA, ABCA1, PTGER4, CD28, ABHD5, LIPE, CABLES1, FOXM1, VHL, EDN1, DACH1, CAPN3, SNAI1, MAPK8IP1, CDK5R1, TRPC1, GNE, MAP2K4, ADRA1A, EPB41, PPP5C, PRKDC, HEY2, IL6, FGF14, GSAP, STRAP, CXCR2, STK40, AGT, NRG1, CLEC11A, HPX, STS, GNA12, H1-1, MAPK1, PSMB11, ETS1, ELK3, PRKAB1, ZNRF3, TERF2IP, DHH, ELL, NR3C2, BPNT1, JUNB, ACE, WNT3A, DNMT1, HMGA1, NCOA4, CCNC, MKKS, HOPX, NTRK1, CHCHD4, MAGEA4, PRKCE, PADI4, SNRPA, CSF2RB, PON3, ARAF, ARRB1, AMER1, IL3RA, SMURF2, SOCS2, ARMC10, SNX17, HDAC5, IKBKG, ACOX1, FLT1, ZFPM1, BTC, ARID1A, USF2, S100A8, ETS2, F7, SPIB, TFF3, TWNK, TRIB3, ZFYVE16, HTR4, TAX1BP3, ING3, ACKR3, PTK2, KCNJ2, GNA13, GKN1, GH1, SH3TC2, DDX43, CREM, DAB2IP, THRA, NR1H4, TET1, SART3, SLC39A14, CELA1, SETD2, GNRH1, TAF4B, ELAVL1, PLAUR, KLF7, ERAP1, NRG4, PRDM1, PAK2, IFI30, YIPF6, AGRP, CSF2, F10, RARRES2, ITGB3, ATP7B, SMAD1, STK3, CIDEC, ELOVL5, PPBP, CMTM6, RNF7, MEF2D, MYC, TXNIP, PAX7, DHX8, PEX2, TBXT, CRY1, SERPINA3, ITGB1BP1, CSF3, DICER1, PRSS27, KISS1, TNFSF11, PML, PRLHR, MEIS1, NASP, NFYA, IRS1, PAX9, MRAP2, ARHGEF17, MAPK14, SCML2, KAT5, ICAM3, CHCHD10, GAB2, ROCK2, USP2, PPM1A, RANBP9, BCL2, SOX6, GPER1, MCAM, REG3A, RAB11FIP3, IBSP, ADORA2B, IL22, CKAP4, PICALM, SLC2A1, RASSF1, FGF4, LRRC8C, CDC42, CCND1, MYOC, PDGFRA, ANXA2, BMP7, HCRT, CDK9, FXR2, FBXW7, S100A14, BIN1, LPIN1, IL5, MTDH, SGPL1, RAC1, FBXL12, APOB, MEMO1, WNT5B, HDAC3, TP73, NPVF, NGB, C1QA, CELA2A, ADAMTS5, ADCYAP1R1, APEX1, GFRA2, HMGB1, RLN2, CR1L, PTPN1, MYH11, ZDHHC7, IKBKB, EPHB1, PRPF19, CHI3L1, ECE1, PTGS1, TGFB2, DPP4, AR, CTSG, NFIX, LCOR, EYA2, NOTCH4, BORCS8-MEF2B, NPFFR2, ACSS2, QRFP, RETN, OGA, GABBR1, DOCK2, CCDC80, PTGER2, GCGR, ELK1, ZBTB49, ESRRA, SOCS7, PARK7, FOXG1, CSF1, DSP, BMPR1A, MAPK10, PKNOX2, GDF2, BMP2, TEAD4, SMARCA4, CD244, ZFP36, ADM, PIK3CG, PTHLH, JAG1, IFNG, ADCYAP1, PTN, UCP1, EBF1, CCN2, KCNK9, SMAD2, ANGPTL4, RELA, ID1, GJA1, EREG, GTF2B, GIP, P2RY14, RYR3, GDF1, TDO2, GATA6, CDK19, ITGAV, PELP1, AKIRIN1, ITM2B, RUNX3, POU2F1, NKX2-1, GHRHR, KDM1A, RET, DDX6, OSM, STAT5A, ARRB2, SREBF2, GCLM, ETV5, IRAK4, UTS2, MEF2C, PAFAH2, AGTR2, CCDC3, GDF10, AGL, DUOX2, PRKCA, KDM2B, MYCN, PTEN, LRP6, FRZB, NR5A1, EFNA1, DDIT3, ATIC, CPXM1, ALPL, TRPM3, ASXL1, SRXN1, IGF1, GDNF, NR2C2, NUCKS1, IFT88, USP19, HOXB5, ROR1, MYOD1, EIF4EBP2, CXCR4, H2AZ1, INSR, ALDH1A2, RARB, NR4A1, NOTCH3, ZDHHC21, BRD7, IGFBP2, EZR, CRYAB, F2R, MYF5, METTL8, GRP, ENTPD1, ACACA, EPCAM, CXXC1, ASPN, AMELX, TSHZ3, TIMP2, NAB2, MMP1, CTF1, HINT2, AP1M1, NFAT5, CFB, FST, FGFR2, SLC5A5, ZBTB20, MEX3A, SLURP1, NEDD9, FZD4, LRPAP1, RGCC, OBP2B, ESR1, ZBTB5, IRF3, HMOX2, ST3GAL5, KLF10, RARG, HIF1A, SP100, PARPBP, MYOG, LGALS1, MSI1, FGFR4, WNT1, TBPL2, PRDM16, CYP19A1, GPR39, HRH3, BCAR1, PLIN1, RAMP3, EYA3, MSTN, AGR2, KDM8, NPY1R, SLCO1B3, GLI3, TAF4, ELAC2, BRCA2, CLDN7, FAS, SIK3, CLEC4G, NCOR2, APBA2, OSMR, MAP4, FGF10, GRAP, SOX9, TFE3, SYNJ1, CERS2, MLX, PPARGC1A, PIP5K1C, SLC26A1, ENPP2, IRS2, HDC, CDH2, SERPINF1, SCX, TFAP2A, GPC1, FOXO3, ALDH1A1, PLG, LPL, PLAT, SMAD4, ITCH, CA9, ERBB2, ARHGEF11, DCN, ACE2, SORL1, LCK, RGS9BP, BAX, GDF15, EIF4EBP1, NOS1, NR1I2, WWC1, PTCH1, PIAS1, BRF1, FOS, SPTLC2, NR3C1, ACVR1B, MAPK3, SLC30A7, ARV1, IL18, SPINT1, RLIM, MAP3K5, RPL22, MAPK8IP2, LLGL2, IL2RG, ZNF197, CEBPD, BACH1, FGFR3, BMP4, RNF126, NKX2-3, SFTPA1, ABCE1, VDR, GNG2, DSCAM, DYSF, SIAH1, PI4K2A, NCOR1, TP53, PNN, ARNT2, TAC1, ATP2A2, NDN, APC, SLC5A10, TNF, MRTFA, APOE, ZBTB16, TGFB1, GNA14, PRAME, SUB1, RACGAP1, EGLN3, TFAP2C, AGO2, DGAT2, SOAT1, ST6GALNAC2, GIPC1, AGPAT2, SOX5, PROK2, TP63, NCOA6, N4BP1, TFRC, PRR7, ZNF219, ATF4, GNG3, HNRNPK, PCBP2, JAK1, ZAP70, AP2A1, CCT5, PRKCD, ERBB4, SDC3, ACACB, FBXL2, CCAR1, FMOD, MAP2K1, CASZ1, DGCR8, STK26, IDE, NOS3, STAT6, GNAS, TH, ELANE, TCF7, SPOCK1, GPAT3, VPS26A, CTBP1, TERT, FBN1, HOXB13, AREG, SFRP1, NUP98, SLU7, NFE2L2, TLE1, NTF4, ZHX2, CREB1, GLI1, MAP2K2, SCN7A, PRKAA2, TAB1, THRSP, LCAT, KRAS, ZFHX3, CRBN, RXFP2, BMP6, EIF4G2, IL17RC, EP300, RALA, KNG1, SERPINA12, CCL2, CDK11B, ALDH2, ADIPOQ, PDE3B, ACVR1, GAL, SP2, ALOX5, SMARCB1, MECP2, SOX3, CNTNAP1, EFNA2, P2RY1, PA2G4, MAPK8, DBI, FRMD6, HMGCR, PRMT5, EXOSC10, BACE2, FOSB, ENTPD2, BAK1, PTGIS, NEK2, TEAD3, LTBP1, SELENOS, HDAC1, ARFRP1, NCOA1, GPHB5, ID4, DDX24, CHADL, SHC3, HNF1B, IL17A, FGF21, TFAP4, S100A9, TIMP1, MSI2, BMX, SATB2, NUPR1, PCBP4, CIP2A, EGLN1, POLDIP3, HSP90AB1, ANGPTL3, RETNLB, KHDRBS2, TNC, EGR4, CX3CL1, TSC1, GTF2I, SMARCD3, NR1I3, CCKBR, APOA4, FABP1, PIK3R1, CEBPA, MET, ACLY, HAND1, LMO2, CDX2, BCL3, DMP1, HDAC4, BAG6, ITM2C, NGF, FANCA, ING2, HTT, DAXX, NF2, CLU, ATN1, SRF, EGR1, MAD2L1, RPS6KA4, ZNF143, PPP3CA, FGF1, PDE10A, CD44, RUNX2, BEX2, FOSL1, ITK, TNFRSF1A, ERN1, GPD1, ZC3H12A, GDF9, AZGP1, CALHM1, SLC1A1, SPHK1, NOC2L, ITGA3, MDFI, SYNM, HGF, CHUK, ECE2, ADAM10, CUL3, SULF2, ADAM17, ROCK1, PKD1, RPS6KB1, KLF5, SART1, H2BC3, DUSP1, SCD, KAT7, TSPYL2, ADRB2, INSIG1, CALU, MAP3K1, AATF, FOXO1, SORCS1, MIF, CD160, TEAD1, MED12, BRD8, HOXC8, MYD88, IL1A, TAF6, ANGPTL8, PRNP, MRTFB, CHCHD5, SEMA3F, ZBTB7C, USP7, ELOVL2, ZNF350, IL6R, FOXA2, IL3, MRGPRX1, GCLC, PDGFB, CTNNBIP1, DIO2, C1QL4, IL13, RER1, SP1, CITED4, NR1D2, SREBF1, CD40, TCF7L1, DDX5, PDIA3, INHBB, BHMT, KLF15, CLEC1B, EIF2AK4, GFPT1, ADAM19, IGFBP7, NKX3-1, ZNF24, CAT, TGFB1I1, EFNA5, MYRF, HM13, GHR, SIRT1, GSTP1, ABCB4, IFITM3, PRCC, RB1CC1, SCAP, TGFBR1, ADAMTS7, MTPN, ADCY6, TREM1, UBE2V1, ZNF346, GSN, SMO, WASF1, SALL2, GAD1, MC4R, CNTF, STMN1, PLA2G1B, LGALS12, SNW1, G6PD, TLR2, PCYT2, APP, FBXO25, ABCA2, IPMK, RTN3, CCN5, FOXL2, SCUBE3, ADRB3, TOM1, IFNE, LEPR, PTPN11, CTNNB1, RRP1B, HOXA4, GNA15, GUSB, CDKN1B, SMAD3, RXRA, PLEKHO1, WWTR1, EDNRA, CREB5, ACVR1C, RAB23, PTK2B, CNR1, FGF19, PPP1CA, THRB, ING5, HRAS, MAZ, EGF, NOTCH2, CNPY2, UCHL3, TNFSF13B, GATA4, CRB2, PAX3, RTN1, TCF4, ATOH1, HOXA10, NFIL3, PPARA, MYOCD, NOTCH1, IL11, DRD2, YBX1, THBS1, RNF139, SULF1, NCOA3, KLK4, HSF4, AMOTL2, CBFB, FMO3, PAEP, AMOTL1, PPARD, PGF, AKAP12, FABP4, SMAD5, INSIG2, SBDS, PRRX1, SCN1B, TCF21, MOB4, RTN2, L1CAM, CST3, IGF2, NDRG1, F2RL1, BDNF, CHRM2, RING1, CYBA, NCOA5, KITLG, PTP4A1, PRKCQ, IL2RA, YOD1, TSC2, MTTP, OMA1, IL1RN, AGER, HBP1, NTF3, HNRNPD, RXRB, KAT2B, MAPK8IP3, FASLG, SNAI2, MAP4K4, BRD2, AKT2, ITGB1, CD40LG, PRKCB, TSC22D3, VANGL1, HES1, WNT10B, EP400, CALCR, MAPT, MTA2, KLF4, PGAM1, FXYD1, NTRK2, HNRNPA2B1, OGT, RPS6KA2, IL4, SMARCA1, NPPC, ANKH, PTGS2, RND3, SIX2, CORO2A, TBP, BMPR1B, RIPK2, BMAL1, TBX2, GAST, TRIB1, POMC, ARHGEF28, PHYH, BSCL2, VCL, P2RY2, ESR2, ATM, MME, SLC27A1, FKBP10, BBS10, STAT1, INHBA, IDO1, SLC11A2, GRK2, CARM1, ADRA1D, CBX2, PLAU, HEYL, HTR1A, PYY, AKR1B1, RAB7A, SLC16A2, EIF2AK3, TRPS1, AVP, COP1, IL1R1, ATF2, GMNN, MAPK12, RGS2, APBA1, HILPDA, PTGFR, DNASE1L3, AXIN1, CCR1, PRDX3, SELPLG, ENPP1, ATXN3, SIAH2, CREBBP, SPHK2, MYL9, LGALS3, HEY1, VGLL3, TACR1, AICDA, PTX3, PTH1R, ITGA5, RTN4, AHR, VPS35, MECOM, BAG1, PRKG2, KLC1, KLF3, GABRG2, ELOA, FABP5, FN1, LHX2, HSPG2, TEAD2, PTGR2, ALOX12, PARP1, CPE, MEDAG, HIF3A, SP110, ITGA1, PRKAG3, BCAT2, TGFA, TRH, TOP1, LTF, MED13, CYB5R4, PLAAT3, BTBD7, SAT1, CLN5, ADAM12, TYSND1, ERBB3, CEBPB, OMG, GSK3B, REN, ACVRL1, ASXL2, RB1, PIAS4, FABP2, MUC1, NAT8, RNF14, VLDLR, AMOT, RARA, PKM, NR0B2, LY6K, ZC3H12C, OXGR1, ANKS1A, PRLR, CSF2RA, CUL9, HSF1, NOLC1, UBE2E1, GPHA2, LCN2, CTH, BGN, UBE3A, STK11, IGF2BP1, IDH2, HTATIP2, PASK, THRAP3, PCYT1A, EIF2S1, CBX5, SLC9A6, WDR82, CMTM4, NMB, NBN, HMOX1, ADA, GCG, DDX17, SLC1A2, HLTF, ELK4, ZBTB7A, PIK3AP1, SOST, KLF16, ENTPD7, HDAC8, GPNMB, PEBP1, MSC, KIDINS220, NFATC3, MSGN1, GLIS2, FGF7, PABPN1, COL1A2, PMCH, ZBTB8A, F2, PTPN9, KDM3A, LAMC1, MAPK9, FOXA3, FGFR1, NR1H3, CLOCK, EZH2, EHF, N4BP2L2, POU2F2, CUX2, CMKLR1, DRD3, SP3, SLC27A4, ARID5A, NME1, RACK1, COL18A1, HLX, TG, NKX3-2, CAMKK2, FOXA1, HNF4A, MAP2K6, PPP3CB, MMP14, SPARC, MTHFR, MBTPS1, PBX1, IFNB1, ZMPSTE24, S100B, NEIL1, ITPR1, BIRC5, SPDEF, RNF11, LEP, HSD11B1, SGK1, SRCAP, RAB5B, DYNLL1, ITGB6, UPF2, KLHL2, NGFR, HDAC6, SOCS3, TBL1XR1, HPGD, MSX1, KISS1R, LTB4R2, CCNI, LAMA2, ALOX15, CGGBP1, STAT5B, TWIST1, ALDH3A1, PSENEN, HMGN1, PAK3, FGF8, S1PR3, KLF2, NPFF, SKIL, AKT1, CD209, APLN, LDB1, STUB1, MACROH2A1, PLCG1, PATZ1, PDX1, CHRM3, MED1, IL1B, SH3KBP1, SUMO1, NTS, ITIH1, INS, POR, SRC, NELFB, CRTAP, MTOR, DNMT3A, NOX4, UGDH, NOS2, VTN, SLC7A5, FAM120B, QPCT, KMT5A, STAT3, FANK1, RNF187, SAA1, PBX2, MED14, GHRL, PAWR, STMN2, JMJD1C, PLAGL1, WT1, DLK1, PMEPA1, NCKAP1L, PLSCR3, FADD, CSNK1E, DMD, PIAS2, RETSAT, CCN3, PLXNB1, CLTC, LIF, EGR2, RNF43, WDTC1, ASIP, ADM2, HP, JUN, CHRM1, UCP2, CDK5, CCR2, CCL1, FASN, IHH, EGFR, TGFBR2, EPGN, NPS, LMO4, PRKG1, LAMC2, PTH, IL2RB, SIM1, NSA2, ACVR2B, MYF6, PNPLA2, TIMP3, SLC25A13, PGR, SCGN, HTR2C, TAL1, SPP1, SENP2, PPP1R15B, NFATC4, L3MBTL1, F2RL3, CBX1, GATA2, NRAS, MAGED1, LDLR, PRL, FRAT1, ARNT, PNPT1, LAMTOR1, HMGCS2, XRCC5, PIK3C3, XDH, CCKAR, FGF2, SPON1, NR5A2, MMP9, NOG, ARF3, CD24, CDT1, FKBPL, SNX27, TBL1X, RBPJ, USP42, NFIB, SHC1, NRIP1, CBL, SMARCD1, SGCA, SOX2, FBXL20, PRKAR1A, WRN, GNAQ, CSF1R, ZNF76, MT-ND2, BRCA1, YAP1, INHA, MARK4

Column: elife-63488-fig6-data2.xlsx-Sheet1-Figure_6-source_data_2_Predicted_upstream_regulators_driving_differential_gene_expression_between_1-month_wildtype_and_Crtap_knockout_Achilles_tendons
Caption: Crtap-/- compared to wildtype Achilles tendons plotted according to their -log10 adjusted p-value. See **Figure 6—source data 2**  Predicted upstream regulators driving differential gene expression between 1-month wildtype and Crtap knockout Achilles tendons.Based on a list of differentially expressed genes, upstream regulators were predicted using Ingenuity Pathway Analysis. The results are sorted by adjusted p-value
Genes (845): NKX3-1, ACO1, DRD2, FAS, FGF9, WNT1, HTATIP2, TEAD3, TSPO, SMO, HOXB13, PRKACA, IDH1, SMURF2, TRDN, CLOCK, SUZ12, TTC5, CUL3, GDF9, CASZ1, FOXO3, HOXC8, ESR2, CCN2, MTOR, ITGB3, NR4A3, OSM, SNED1, CNDP2, EFNA1, HR, BAG3, FGF8, PPARG, ASXL1, DES, INSR, PTCH1, EGFR, FOXO4, PHB1, RPS6KB2, STIM1, TGFBR1, CREBBP, FOXC2, SOX2, SPHK1, IGFBP2, CDK19, SMTNL1, CD44, FGF19, UCP1, FGF2, FGF7, FLCN, ZNF254, NFKBIA, SCX, TEAD4, GALNT6, IL1A, CAT, CTNNB1, TMPRSS6, ERBB3, TGFB3, LRP1, FGF16, PGR, TIMP1, HSPA4, APP, NRG2, SP1, IKZF1, ILK, TAC1, KDM8, UGDH, COLQ, PRNP, LTB4R2, TSC2, IRS1, MEF2C, NR3C1, MLH1, GMNN, PECAM1, CDK7, PDLIM7, CDON, HTT, FOLR1, MYC, STAT5A, LEP, LDHB, NEU3, MARK4, SOX6, ARF1, HAND2, HGF, LCN2, ALDH1A2, SPZ1, PDLIM2, AP2A2, DKK1, EPAS1, ETV4, ITGA5, LAPTM4B, RARB, REN, NRXN1, BMP7, RUNX2, GAPDH, ESR1, CDC73, CNBP, LEF1, CCN5, GAS7, CNOT3, LETMD1, UCHL3, FN1, TP53, XPO1, MEMO1, YWHAZ, NR5A1, SMAD1, PIK3R1, PATZ1, WT1, PARPBP, OGA, NPFF, DPH1, ADA, GATA4, S100A8, MAPK7, RXRA, THBS4, TNF, TBX5, ERBB2, SATB2, PSEN2, HNRNPA2B1, PITX2, TAF4, VDAC1, PPP1CA, CD38, FBN1, COL4A3, COMMD1, SIM2, INHBA, YBX1, CDKN1B, ATR, SRSF3, CBFB, PTK2, RELA, TRPS1, CLCA2, FOS, SRC, ABCC8, TRIB3, IHH, SIGMAR1, RASSF3, IL1B, TFE3, CELF2, CRTC2, IL15, IL4, PHF1, TFAP2C, NACC1, ZNF85, FZD7, TFEB, ATP2B2, ANGPT2, PPP3CB, RALA, FBXO2, GRHL2, BRCA1, ZBTB16, SP6, SREBF1, ATF6, MPO, F2R, CANX, ADCYAP1, ZNF429, SMAD4, ALOX15, ITGA9, HDAC1, ZNF528, ADRB1, ZNF91, ADIPOQ, XDH, BAG1, ANXA2, EZH2, SMYD1, GNA15, EIF2S1, HIF1A, CKLF, SERPINA3, TOM1, KIF1B, CHADL, POU2F2, NR3C2, IL6R, GNPTAB, IGF1, MAP3K5, STK11, SNAI2, DDR2, PMEPA1, CD24, WNT3A, ALDH2, FNDC5, ADM, DMP1, SOX4, DDIT3, SPP1, NRIP1, LPL, RPS7, TGFB1, SCUBE3, IREB2, PRKCB, E4F1, HIC1, PIK3CA, PARK7, ROCK2, EPO, CCR2, PROX1, CRTC1, CXCR1, SOD1, FOXA2, HOXA10, LHCGR, BDKRB2, NOTCH1, IL17A, IGF2, RASSF5, MAPK14, TRIM29, PLN, ATF4, REG3A, NFE2L2, AMELX, RBM5, TEAD1, MSTN, GUSB, BGN, PDX1, HSPA5, TGFB1I1, PRKCZ, DICER1, OTX2, DDX5, HSD11B2, SNAI1, ETHE1, POLG, F2, LIN28A, SMAD5, PRKAG3, CASP6, RPS14, ADORA2B, KLF15, BCAR3, JAG1, NFIX, RASSF8, PTGER4, PRKCD, TP73, DDIT4, HSPA9, EGF, NOS2, TMPO, ZNF708, PRKAR1A, CGA, SUMO2, PAX7, EDNRA, GADD45B, F7, CRTC3, CREB1, ARX, KMT5B, HOXD8, SDHA, PSEN1, ROR1, KLF2, AGER, PKM, FHL2, BEX2, FLI1, NOTCH2, FGF1, SLC5A8, RAPGEF4, USF2, MLXIPL, MECP2, RETN, ABCB4, RAC3, RDH16, TRAP1, CYP4A11, PTEN, TARBP2, ZNF43, GRK5, BANP, FOXO1, CHRNA3, EGR1, DTX1, DACH1, GAS2L3, PA2G4, SCGN, IL13, CDH5, AR, SUMO3, GDF2, PLA2R1, CXCL8, CLDN7, NCOA3, RHO, EFNA4, TNFSF12, ANG, NRAS, SYVN1, ROCK1, MET, IKBKB, GNA14, NRF1, LGALS2, USF1, CEBPB, CD247, ZBED1, CTSG, NR4A2, IGFBP3, WWP1, E2F1, TWIST1, TIAM1, HNRNPU, NME1, PLIN5, IKBKG, POU5F1, EED, LTBR, BCO2, C1QA, EDN1, RAC2, RARG, GLIS2, GSK3B, BMP4, NDST2, PARP1, CLPP, CYB5R4, ZNF665, FEV, FASLG, NRG1, HNF4A, MMP9, SMARCA4, EHF, KLF11, RASSF1, FAAH, MYCN, RICTOR, VEGFB, SULF2, BHLHE22, PLAG1, NFKB2, RCHY1, MAX, EPHA2, CDC42, PTH1R, CTNNBIP1, TAF7L, HRH3, TEAD2, ADM2, NSUN6, HEXIM1, BIRC6, FGFR1, ZFHX3, NTRK1, TFAP2A, MFGE8, EFNA2, MYOC, FAM3B, MRTFA, POU4F1, ERBB4, VCAM1, EBF1, GRM3, ASXL2, HMGB2, PPP3CA, DSP, MSH2, MED15, SPARC, CIP2A, BSCL2, MKX, ZMAT3, EFNB1, PNPLA8, F3, SFRP1, IL2, GATA6, SCGB3A2, MAPK8, MAPK11, GNAQ, MT3, POLR2A, PRKAA1, SFN, ACOX1, HOXA11, HIF3A, H3C14, EGR3, SUB1, ONECUT2, S100A9, ADAM10, KMT2D, RALBP1, ADIPOR1, BMPR1B, CDC25B, PTHLH, HJV, VHL, H2AX, PKD1, PRKCH, IL6, HOXB9, IKBKE, ELMO1, MAPK9, PLAC8, PPARGC1B, TWIST2, ARNT, CAB39L, ZEB1, RETNLB, CX3CL1, RTN4, ITGB4, BIRC5, SPIB, CAV1, DCN, MICU1, CEBPA, ZC3H10, ITGB1, ADRA1B, SMAD3, CXCR4, PPP2R2A, C1GALT1, MFN2, PAX5, BNIP3L, ITGAV, ELAVL1, IL33, RB1, PPARA, IGF2BP1, ATG7, SLC39A4, BMP2, ATP6AP2, IGFBP1, CSNK2A1, MIA, DSCAM, OMA1, MEF2A, GLI2, MAP2K1, LUM, FOXA1, PRKDC, IL3, SOX15, TGFBR2, IFRD1, PAX3, GNRH2, BCKDK, HS6ST2, NET1, ZNF100, PLIN3, VAMP8, PTGS2, NUBPL, CCNL2, ETS1, TGFB2, APOE, PRKAA2, DPP4, HOXD9, ITGA6, IL10RA, GLI1, TERT, TRPC3, IL10, TEX11, VPS26A, P4HB, CAMK2N2, PES1, ATM, EZR, DKK2, RGS2, OLR1, MBNL3, NOX4, ADCY5, S100A4, COL6A1, LRP6, SP3, KNG1, NREP, NDUFAF3, STAT5B, SEMA7A, ASPN, AK1, NKX2-1, MED13, NFATC2, SOX9, SPDEF, EOMES, GRP, PDGFC, ANGPT1, SMAD7, EBF2, MAP4K4, PDGFB, NDST1, PRL, RBM14, ANKH, DNMT3A, FBXL5, AIFM1, SERTAD2, IGF2R, SIRT3, SENP1, BRD2, NFAT5, PTGS1, LMX1B, SIRT1, FOSL2, THBS1, TNFRSF1A, AGT, CHI3L1, KDM5A, PAK2, BCL2, QKI, ACVR1, STAT3, CDH1, CASR, TET2, PPARGC1A, RAC1, MTPN, DDX17, MRTFB, KITLG, PLAGL2, SPRY1, ATN1, ITGBL1, TLCD3A, ADAMTS12, HINT1, FBLN5, STAT6, H1-2, ESRRA, EFNA3, SCTR, TERF2IP, IFNG, OXTR, CR1L, SUCNR1, BMPR2, MAOA, LOX, FRMD6, TSC1, YAP1, UCHL1, CLCN3, CCL18, MAP3K14, ADAM12, DSCAML1, JMY, LIF, ZC3H12C, COL9A1, ACE, ZBED6, BTG2, AHR, TCL1A, ERG, INHA, TWNK, NAMPT, MCU, ETV5, SOX5, PTPN23, MAPT, TIMP3, PCDH9, MEOX2, GCG, CLEC11A, NF1, IKZF3, CNTF, ZBTB7B, RHOA, FST, CSF1, MAT2B, CDKN1A, MIF, RPS29, SORT1, TET3, CD40, BCLAF1, LIPE, DNM2, KDM3A, RUNX3, MACROH2A1, BMPER, MYOCD, HOXA2, DNAH8, NCF2, BACH2, TIMP4, NR0B2, ZMPSTE24, NGF, DOCK3, FOSL1, KLF4, TRAF3IP2, RFXANK, IFNA2, LTBP4, MEF2D, VEGFA, TFAP4, ADORA2A, PPP1R15A, DMD, FMR1, RARA, AGAP2, HOXA9, CSF3, SERPINF1, VNN1, TSC22D3, LLGL2, CEL, TGFA, TLE3, KL, COL18A1, CD81, BMP1, PRKCA, PSMB11, OGT, NKX3-2, SETDB1, HBEGF, SRF, MME, HK2, KRAS, MAP2K6, DDR1, IL22, NR4A1, PTH, GRN, BMP6, CALCA, NUAK1, KLF10, NDP, GPX1, ZAP70, BMPR1A, APC, HEYL, EP300, IGF1R, AKT1, HTR2B, HNF1B, NFIA, INS, JUN, COL1A2, IGFBP5, MSX2, PIK3CG, ESRRG, IFITM1, MYOD1, PIK3CB, LONP1, PPP2R5B, RAF1, TRPV4, EIF2AK2, CREB3L1, COX4I1, TP63, MDM4, GJA8, RYR1, RRP1B, PRKN, CHUK, PAK1, IL5, ANPEP, VCAN, STK3, LARP1, CCN3, SEC23B, NEDD9, DLG3, HRAS, FOXM1, ZNF431, WDR5
